Paper: PMC9508518
Source: Rummagene, which extracts columns of genes from supplementary tables. Genes are given as human symbols even where the study used another organism, and not in the table's order.

Column: mmc3.xlsx-Table_S1A-Table_S1A_The_differentially_expressed_genes_DEGs_between_between_PD_and_NC_groups_the_effect_of_age_was_ignored
Caption: Supplementary data 3
Genes (182): DNM1, TPBG, CIRBP, TUBA4A, SLC12A5, GNG3, DDC, LRRN3, DLD, KCNJ2, INSM1, VSNL1, SRD5A1, NDUFS1, NUPR1, TMEM35A, DENR, PNMA2, NME5, HSPA1L, P4HA1, ADAMTS1, SLC25A12, HPRT1, H2AC6, CALM2, SLC18A2, TIMM23, TAGLN3, COPS4, REEP1, MPPED2, KCND3, ZNF226, CHORDC1, TAC1, GRIA1, B4GALT6, PCSK1, ANK1, KLC1, LMO3, DDIT4, L1CAM, NR4A2, CNIH3, ATP8A2, S100A8, MYRIP, SAMM50, HARS1, NRIP3, PTPRK, STMN2, CMAS, ACOT7, PPP1R2, SCN3B, NAP1L2, GCH1, SNAP91, RELN, EN1, ERC2, KIFAP3, KIAA0319, DMXL2, PIP5K1B, RALYL, ACTR1A, CADPS, PSME3, CALM1, SV2B, CALM3, SLC6A3, RCAN2, MDH1, FABP7, DCLK1, CADPS2, KIF3C, HSPA12A, INA, PSMD12, PTDSS1, NEFL, MYT1L, PCDH8, SULT4A1, GPX3, GBE1, SLITRK5, HSPA1B, SCN3A, HSPA1A, ALDH1A1, SNCA, BSCL2, SNX10, THY1, TUBB3, ACTR10, TH, RAP1GAP2, ATP5IF1, GPRASP1, CBLN1, NELL2, NEFM, ATP6V0D1, SCG2, PEG10, RBM3, CCK, SYNGR3, NECAP1, CRYAB, MOAP1, NPTX2, APOO, ATP6V0E2, SDC1, TIMM23B, RGS4, NMNAT2, NSG2, MAP4K4, CEBPD, IMMT, NEFH, NDRG4, MKNK2, OPA1, YWHAZ, SLCO4A1, ATP6V1B2, BCL6, DLK1, RIMS3, DHDDS, CHRNB3, PID1, ACSL6, RET, SYT1, SLC9A6, GUCY1B1, MYOT, AGTR1, RIMBP2, TSPAN13, PAIP1, PRKAR2B, PNMA8A, XK, CHGB, PTPRN2, PLPPR4, CDK14, FGF13, GSS, LRRC49, MRPL15, ATP5F1B, MLLT11, BASP1, GAP43, TUBB2A, STXBP1, DYNLT3, SV2A, GABBR2, BEX1, FKBP1B, MAGED1, AMPH, CLK1, MAP3K9, DNAJB1, SLC38A2, LBH

Column: mmc3.xlsx-Table_S1B-Table_S1B_The_differentially_expressed_genes_DEGs_between_between_age-matched_PD_and_NC_groups
Caption: Supplementary data 3
Genes (621): APOO, ATP5PF, VEGFA, H2BC21, ADK, PCDH11Y, CADPS, CHGA, PRDX3, THY1, PGK1, CPE, LIN7B, ATP5IF1, AMIGO2, MGP, CRTC3, GPI, MX1, CACNA1G, CDK14, PTS, IFT57, TIMM23B, NME5, CHCHD2, MCM7, ZIC1, GABRB1, KCND3, NMNAT2, ATP5F1B, NAP1L3, NPEPPS, BBOX1, GLRB, FIBP, TSPAN13, ATP6V1B2, RPA3, TCF12, PIK3R4, NDUFB8, PSME3, SLC6A15, IMMT, IGFBP3, C1QBP, SUCLA2, SLC1A1, GRK3, RUNDC3A, TYRO3, PRKCB, SYNCRIP, PDHX, MKNK2, LRPPRC, SYNGR3, CCK, BEX1, MDH1, PLCB1, FBXO11, ST13, KCNQ2, CAMTA1, GAD1, TAC1, CHL1, MAPT, PRKAR2B, AUH, NFU1, SRPRB, TMEM14B, NOTCH3, VCL, RALYL, SERPINE2, RAB6B, AASDHPPT, ENO2, SLC25A14, CAMK2B, TUBA4A, NEFM, KLHDC10, POGK, GPC5, ATP5MJ, BCL6, KCNMB4, MYH10, ATP6V1G1, H2BC5, NSG2, AHNAK, HSPB6, GPRASP1, CADPS2, C11orf71, NELL2, ATP5MG, TMEM35A, BDNF, EBNA1BP2, BCL2L2, DYNC1LI1, LHPP, ACOX1, PHF10, HARS1, SRD5A1, TM2D3, PALLD, JUNB, SRPK2, PSMD12, MID1IP1, ALDH1A1, NDUFS3, PCSK1, IMPA1, RET, ENY2, INSM1, MYG1, MAP4K4, STMN2, TUBB2A, ATP6V1E1, SST, PI4KA, NDUFAB1, DLD, LRP10, SV2A, S100A10, MAP2, SRRM2, CAMLG, ATMIN, TSPAN5, HSPA1A, MFSD1, CCNH, ATP6V1D, TUBB, RCAN2, HNRNPA0, SINHCAF, MCF2, PIK3CB, DCTN3, SNAP23, PID1, ATP8A2, STS, PFKP, CAPN3, NDUFS2, NDUFA5, ZNF160, GFPT1, ACP1, ZNHIT3, GRM1, PCBP2, SPINT2, ERC2, TAX1BP3, NDRG4, ITM2A, SCD5, ATP5PO, MYT1L, ATF4, SHOC2, CCN2, PPP1R2, L1CAM, SCG3, PTBP1, CNIH3, SGK1, OXR1, PAM, GADD45A, TAGLN3, TAGLN, CXCR4, LCMT1, RUFY3, NDUFA1, RAP1GAP2, NDUFS6, SLC25A32, TTC39A, SLC25A12, SCN3B, ARL6IP5, DUSP5, PPP3CB, GBE1, ACTR6, BGN, BAZ2B, MAP1LC3B, HNRNPUL1, RBM6, PSMA1, SH3GL2, PHYH, ATP5MC3, ASAP1, PBX1, ATP6V0E2, CDK7, SDC1, PJA2, MTMR11, EN1, DENND5A, CCT8, CNTNAP2, TPM2, HPRT1, DDX24, NDUFB2, SLC35E1, BSCL2, MAN2A1, PSMB6, RGS7, GCH1, RING1, CAP2, B4GALT6, MYH9, MAFF, ASTN2, EOLA1, JUND, PCSK2, CALM1, AHCYL1, VASH1, KHDC4, SLC38A2, OGDHL, NQO2, SMAP1, GBP1, CACNA2D2, CHN1, PEX11B, NCALD, WDR7, NEDD8, LAPTM4B, TTR, MYRIP, CLK1, ATP6V1H, ITGB1BP1, GALNT11, AUP1, MORC2, PPIB, GRIA1, RWDD2A, RAP1GDS1, PRUNE2, REEP1, RIMS3, LRRC49, DDIT4, APOC1, ANOS1, WDR47, SNAP91, NETO2, F13A1, CALB1, PCDH8, PACS2, ACOT13, PLPPR4, HMGCR, CDH10, SLC18A2, NME1, POP4, TRIM37, TRIM36, SEC61A2, ENTPD4, ARHGAP44, PIP5K1B, RIMBP2, CDK5R2, NDUFB6, PFDN4, SULT4A1, PRELP, OR7A5, KIFAP3, MSRB2, SASH1, COL4A2, RASL12, LRRN3, SCG2, NECAP1, PTPRK, PSMD4, MAPK9, NR4A2, RELA, MPPED2, SLC30A9, RIT2, NRXN1, SEC23A, PFKM, SLITRK5, B3GALNT1, DNM1, ZHX2, PTPRN2, CAV1, ATP6V1C1, FKBP1B, PABPN1, CEP15, SLCO4A1, PPARGC1A, NES, WSCD1, PVALB, DYNC1I1, VAV3, HSPA6, CALM3, KIF3C, NDUFB3, DENR, ESRRG, DDX1, FGF13, NDUFS5, KIF3A, IL1RAPL1, CCDC28A, ARL4C, RPS26, CENPB, EOLA2, NDUFA8, ICAM1, LSS, MSX1, ADARB1, AKAP12, GNG3, G3BP2, SYBU, GABBR2, AP1G2, FRYL, KLF2, NDUFA2, VBP1, DDC, GNAL, TIMM8B, KDSR, UBL5, MDH2, ISCU, ACOT7, PLCB4, VSNL1, CALM2, AP2M1, DYNLT3, ZCCHC24, NDUFS1, NDUFB1, RPRD2, SLC25A4, GAD2, SAMM50, RFK, COX7B, MTX2, PEG10, EDNRB, POPDC2, FJX1, CD46, HAGH, SLC12A5, DLK1, CRYAB, TIMM23, MRPS28, MOAP1, AMPH, ELOVL4, DUSP1, P4HA1, SNAPC5, TIMM10, RAP1GAP, PRDM2, BLVRA, RBX1, OMD, CCT7, SOX10, COX6B1, GUCY1B1, CSTPP1, LBH, PUM2, DNAJB1, UQCRC2, COL4A1, AHNAK2, GNAO1, MAT2A, PSMB7, RNF128, SCRN1, PPIP5K2, POP7, WASF2, PNMA2, MBP, VCAN, KIAA0319, GAP43, UQCRFS1, NANS, SNRPD3, VAPB, PTRH2, PSMD2, SLC9A6, STXBP1, ACTA2, CERK, SNAP25, LPAR1, RGS4, HMGB2, AGTR1, FABP3, PPM1B, CDH8, PCP4, GLO1, TGM2, NEFL, ENSA, SLC7A5, GHITM, RGS5, TRAPPC2L, SET, PTDSS1, FDPS, INA, CCNL1, PDE4DIP, AMD1, PLAAT1, SLC6A3, KCNE4, CMAS, PSMD14, MAGED1, LUC7L3, MAP3K9, TBCA, CAB39, PNMA8A, PSMD1, MAP4, HTR2C, TPST2, KCNJ2, NIT2, TUBB3, GPX4, ITFG1, GNAS, NDUFA9, SLC24A3, SNCA, ATP5F1C, ABCA8, HSPA1B, PTPRO, ZNF226, NR3C1, PODXL, TMEM14A, CTDSP2, SDHA, DCLK1, RCN2, HSPA12A, SNX10, EBP, NEFH, NPTN, ABCA2, INPP5F, NBEA, VWA5A, SLC1A2, DDX25, SYT1, NAP1L2, VGLL4, NACC2, PHB1, ZBTB16, ZCCHC8, EHBP1, GOT1, ATP6V1G2, ITPR1, ARHGEF18, CD22, ADGRB3, ADAMTS1, MRPL15, PCDH9, ATP2B2, ATP5MC1, RBM3, IDI1, SCN3A, CHRNB3, GSTM3, FABP6, SV2B, SMYD3, RAN, FBXW4, CEBPD, OPA1, ADAMTS9, ARL6IP1, FABP5, COX5A, CTNNB1, COBL, LARP6, NRIP3, IQGAP1, SELENOP, NSF, MLLT11, COPS4, KIAA0513, NRG1, MCTS1, PECAM1, SH3BP4, TPBG, ACSL6, HEY1, GTF2H5, PTPRM, DMXL2, RASSF2, LMO3, GLOD4, XK, SCN1A, RHEB, TH, PLEKHB1, CBLN1, ACTR3, SLIT1, DHDDS, NUPR1, SRP19, FOXO3, PITPNA, UCHL1, ORC3, KLC1, ATP6V1A, SFXN1, YWHAZ, CNOT6, AFG3L2, ANKRD28, HK1, SCG5, CHGB, ATP6V0D1, CD200, SNRNP25, BASP1, CFAP298, INPP4B, FOXA1, CLOCK, GSS, TPP1, GSTO1, PAIP1, CSF1R
